Gene lists read by software from the paper's tables and supplementary files (Rummagene). Names were converted to human gene symbols, whatever the organism studied; row order is not kept.

Genes (8): IL10, IL10RA, IL1A, IL1B, IL1RN, IL6, IL6R, TGFB1
Column: DataSheet1.docx-0-gene; DataSheet1.docx-1-gene; DataSheet1.docx-2-gene

Paper: PMC13719335
